Source: Rummagene, which extracts columns of genes from supplementary tables. Genes are given as human symbols even where the study used another organism, and not in the table's order.

Genes (37): AURKB, MUC20, MUC1, CEACAM1, MYCBP, MTSS1, BCL11A, BRCA2, TWIST1, SFRP1, PARD6G, BRCA1, SMAD5, CD44, MUC16, TSPAN5, PDCD5, BRCC3, JAG1, HDAC8, IL18R1, SLIT2, ALDH1A3, AURKA, HDAC5, ERBB3, RAD51, BARD1, VIM, ID2, BCL2L13, JAG2, HDAC9, CD24, LOX, FN1, BOLA3
Column: v1.xml-Table_I-Gene_Symbol

Genes (28): DNAJC16, ZNF219, ZC3H11A, TBC1D8B, RNPC3, ANKDD1A, SGSH, SMYD3, GRAMD2A, FOXP1, ARFGEF3, OGFRL1, IL13RA1, DGAT2, DFFB, UBE2Q1, RUFY1, KCNAB2, RHOQ, UBE2Z, ITSN2, SH3BP2, TMLHE, LRCH3, ZNF488, MAPT, PRKAG2, SSR2
Column: v1.xml-Table_II-Gene_Symbol

Genes (31): FGFR1OP2, GRK3, FADS3, MAP2K5, ARHGAP45, EFHC1, LYPLAL1, KLRK1, AFF4, SFXN1, CD99L2, PPIL6, FBXO9, ABCA12, METTL9, RAB13, MSX2, ZBED8L, ELL2, CAPN1, ACVR2A, RIOK3, PKIA, MCEE, SLC7A8, KMT2A, GNPTAB, DUSP1, WWOX, ATP9A, SRSF11
Column: v1.xml-Table_II-Gene_Symbol_1

Genes (31): TRIM69, PEX11A, GSE1, PARD3, JAK1, ITGA4, EEF1AKMT3, IFNGR1, VPS41, GJA3, PURA, RBMS3, ADARB1, DUSP16, RNF135, ATF6, TPPP, PRKAG2, FARP1, STK16, PIK3R1, STAT5B, ZBTB20, BTN3A2, DSC3, PIR, SENP6, WLS, TMEM80, TMEM67, CP
Column: v1.xml-Table_II-Gene_Symbol_2

Genes (30): HSD11B1, ZNF197, C1orf21, KLHDC8B, GALNT15, IL18R1, BCL6, MARK1, DCN, ANKRD28, SULT1E1, PDZK1IP1, PRKCH, PLEKHA6, MGST1, SORL1, DHRS3, PARD6G, LETMD1, TOMM20, TAFA2, BBOX1, CFAP53, ZBTB10, TMEM91, SPMIP4, EBF1, TSLP, TMEM37, GBP2
Column: v1.xml-Table_II-Gene_Symbol_3

Genes (22): SYNE1, OGA, NUDT2, OSBPL6, TAFA1, FOXP1, SLC25A28, ELL2, LONRF1, BTN3A2, NIPA1, NPL, TARS3, TPCN2, EDA, PCDHB14, SFRP1, TOP1MT, TMEM47, TLR3, RERE, ZHX2
Column: v1.xml-Table_III-Gene_Symbol

Genes (20): KLHL13, TWIST1, RAB4A, SOD2, GAB2, PARD6G, UACA, DST, VWA8, RPL37, RNF128, TOX, SRSF11, GPC4, KLF9, FHL1, IGF1R, MRPL39, TTC7B, NXN
Column: v1.xml-Table_III-Gene_Symbol_1

Genes (20): SYNCRIP, SHC4, EEF2KMT, GDA, BCO1, CA2, SLC52A2, NT5E, NAA25, MCUR1, RPL27A, BID, BOLA3, TIAM1, ARHGAP11A, MALL, CCDC80, NUP98, DDX52, PPME1
Column: v1.xml-Table_IV-Cells_treated_with_10-5M_BPA

Paper: PMC3466112
